Gene lists read by software from the paper's tables and supplementary files (Rummagene). Names were converted to human gene symbols, whatever the organism studied; row order is not kept.

Genes (11): COL1A1, PINK1, ATF3, IL10, FN1, FGF2, CDKN2D, DDIT3, TCEAL1, IL6, XBP1
Column: ACEL-17-e12720-s001.docx-1-Gene
Caption: (fourfold to sixfold induction), CCAAT‐enhancer‐binding protein homologous protein (CHOP, 40‐fold to 80‐fold induction) (Figure **S1**)  Click here for additional data file

Paper: PMC5847866
